Gene lists read by software from the paper's tables and supplementary files (Rummagene). Names were converted to human gene symbols, whatever the organism studied; row order is not kept.

Genes (6): MSH5, PRB3, CLIC1, BAG6, C6orf47, GPANK1
Column: nihpp-2022.09.25.22280344v2.nxml--Unnamed_0
Caption: publicly available sequence data in GenBank, this is the first description of genotype G7 (**Table 3**)  Global distribution of CanPV types described to date based on sequence data publicly available in GenBank as of July 2022. Note that members of each genotype have divergence below 14%. Please see Figure 5GenotypeG1G2G3G4G5G6G7

Paper: PMC9536034
